Paper: PMC11365555
Gene lists read by software from the paper's tables and supplementary files (Rummagene). Names were converted to human gene symbols, whatever the organism studied; row order is not kept.

Column: pwad061_suppl_supplementary_tables_s1.docx-0-Target
Genes (6): MSLN, CD70, CD19, CLDN6, TNFRSF17, GPRC5D
